Source: Rummagene, which extracts columns of genes from supplementary tables. Genes are given as human symbols even where the study used another organism, and not in the table's order.

Genes (1750): A2M AAAS AARS1 AARS2 ABCB7 ABCD1 ABCF1 ABCF2 ABCF3 ABHD10 ABHD11 ABHD12 ACACA ACAD11 ACAT1 ACIN1 ACLY ACO2 ACOT1 ACOT7 ACOT8 ACOT9 ACSF2 ACSF3 ACSL1 ACSL3 ACSS2 ACTB ACTC1 ACTN1 ACTN4 ACTR2 ACTR3 ACY1 ADAM10 ADAM9 ADAR ADI1 ADISSP ADK ADNP ADNP2 ADPGK ADPRM ADSL AFF4 AFG1L AGL AGO2 AGPAT5 AGPS AGTRAP AHCY AHCYL2 AHNAK AHNAK2 AHSG AIFM1 AIMP2 AKAP17A AKAP8 AKR7A2 ALB ALDH16A1 ALDH18A1 ALDH1A1 ALDH3A2 ALDH7A1 ALDOA ALDOC AMMECR1 AMMECR1L AMPD2 ANAPC1 ANAPC4 ANAPC5 ANGEL2 ANK1 ANKFY1 ANKHD1 ANKRD17 ANKRD28 ANKRD44 ANKRD50 ANKRD52 ANKS1A ANXA1 ANXA10 ANXA2 AP1G1 AP1G2 AP1M1 AP2A1 AP2A2 AP2B1 AP2S1 AP3D1 AP4M1 APAF1 APBA3 APEH APEX1 APLP2 APMAP APOBEC3B APOBEC3C APOBEC3F APOBEC3G APOD APP APTX AQR ARAF ARF3 ARF4 ARF5 ARF6 ARFGEF1 ARHGAP32 ARHGAP35 ARHGAP5 ARHGDIA ARHGEF7 ARID3A ARID4A ARID4B ARIH1 ARIH2 ARMC6 ARPC1A ARPC1B ARPC2 ARRB2 ARSD ASAP2 ASB9 ASCC3 ASMTL ASNS ASPH ATAD2 ATG2B ATG3 ATG9A ATIC ATL3 ATN1 ATP13A1 ATP1A1 ATP23 ATP2A2 ATP2B4 ATP5MF ATP5PB ATP6V1H ATR ATRX ATXN2 ATXN2L AXIN1 AZGP1 BABAM2 BAZ1B BAZ2A BCAP31 BCAR3 BCKDK BCLAF1 BCLAF3 BCORL1 BEND3 BIRC6 BKGD BLMH BLVRB BMP2K BMS1 BOP1 BPHL BRCC3 BRD4 BRD7 BRD8 BRMS1L BRPF1 BSG BUB3 C1GALT1C1 C1orf35 C2orf69 C5orf22 CAD CALR CAMK2G CAND1 CANX CAP1 CAP2 CAPN1 CAPN2 CAPRIN1 CAPZA1 CAPZB CARM1 CARS2 CASP14 CASP2 CASZ1 CAT CAV1 CBL CBLL1 CBR1 CBS CBX1 CBX3 CBX4 CCAR2 CCDC50 CCDC85C CCNK CCNL1 CCNT1 CCNT2 CCS CCSER2 CCT2 CCT3 CCT4 CCT7 CCT8 CD44 CDC20 CDC37 CDC40 CDC42 CDC45 CDK11A CDK12 CDK6 CEBPZ CENPB CENPC CEP170 CEPT1 CHAMP1 CHD1 CHD2 CHD4 CHD8 CHD9 CHERP CHID1 CIAO1 CIT CIZ1 CKAP4 CLASP1 CLIC1 CLIC4 CLK1 CLK2 CLK3 CLK4 CLTC CLUH CMTR2 CNDP2 CNOT1 CNOT6L COASY COL18A1 COLGALT1 COPA COPB1 COPB2 COPS3 COPS6 COQ6 CORO1C COX20 COX4I1 CP CPD CPNE3 CPOX CPSF1 CPSF2 CPSF3 CPSF7 CPT1A CPT2 CRAT CRNKL1 CRTC2 CRYZL1 CS CSDE1 CSE1L CSNK2A1 CSNK2B CSTA CSTF3 CTBP1 CTBP2 CTCF CTDNEP1 CTDP1 CTH CTIF CTNND1 CTPS1 CTPS2 CTR9 CTSB CTSC CTSD CTSZ CTTN CUL1 CUL2 CUL3 CUL4A CUL4B CUL5 CYB5R3 CYC1 CYCS CYFIP1 CYRIB D2HGDH DAD1 DAP3 DARS1 DARS2 DBR1 DCAF10 DCAF13 DCAF4 DCAF5 DCAF6 DCAF7 DCAF8 DCD DCPH1 DCPS DCTN1 DCUN1D1 DDB1 DDB2 DDOST DDX1 DDX17 DDX18 DDX20 DDX21 DDX24 DDX31 DDX39B DDX3X DDX42 DDX5 DENND5B DGKQ DGKZ DHCR24 DHCR7 DHTKD1 DHX15 DHX16 DHX30 DHX38 DHX57 DHX9 DIS3 DKC1 DLD DMXL2 DNAAF5 DNAJA1 DNAJB12 DNAJC13 DNMT1 DNPEP DNTTIP2 DOCK11 DOCK7 DPH7 DPM1 DPP9 DPYSL5 DRG1 DROSHA DSP DTNB DUSP11 DVL3 DYNC1H1 DYNC1I2 DYNC1LI2 DYNLL1 DYRK1A EBP ECM1 EDC4 EED EEF1A1 EEF1A2 EEF1B2 EEF1G EEF2 EEF2K EEFSEC EFTUD2 EGFR EHMT1 EHMT2 EIF2B2 EIF2B5 EIF2S1 EIF2S3 EIF3B EIF3C EIF3D EIF3E EIF3F EIF3H EIF3I EIF3L EIF4A1 EIF4A3 EIF4G1 EIF5B EIPR1 ELAC2 ELAVL1 ELOA ELP1 ELP2 EMC1 EMC3 EMC8 EMD EML2 EML3 EML4 EMSY ENO1 EOGT EPC2 EPHA2 EPHB4 EPRS1 EPS8L2 ERAL1 ERAP1 ERCC3 ERGIC2 ERGIC3 ERH ERLEC1 ERLIN1 ERLIN2 ERMP1 ERO1A ERP44 ESD ESYT1 ESYT2 ETFDH ETHE1 ETV4 ETV5 ETV6 EXD2 EXOC4 EXOSC10 EXOSC2 EXOSC8 EXOSC9 EZR F2R F5 FABP5 FADS1 FAM120A FAM120B FAM120C FAM162A FAM76B FAR1 FARS2 FARSA FARSB FASN FASTKD2 FASTKD4 FBL FBRS FBRSL1 FBXL18 FBXO11 FBXO21 FBXO38 FBXO42 FBXW11 FCSK FERMT2 FHIP2A FIP1L1 FKBP10 FKBP8 FLNA FLNB FNDC3B FNTB FOSL2 FOXJ2 FOXJ3 FOXK2 FOXP1 FRA10AC1 FTO FTSJ3 G3BP1 G3BP2 G6PD GAA GALK1 GALNS GAN GANAB GAPDH GAPVD1 GART GATA2 GATA4 GATAD2A GBE1 GC GCLC GCN1 GDI2 GEMIN5 GEMIN8 GET4 GFPT1 GFUS GGCT GIT1 GIT2 GLE1 GLG1 GLI4 GLRX3 GLUD1 GLYR1 GMDS GMPR2 GMPS GNAI2 GNAI3 GNAS GNB2 GNE GNL1 GNL3 GNPDA1 GNPDA2 GOPC GOT2 GPAT3 GPATCH2 GPATCH8 GPBP1L1 GPHN GPI GPRC5A GPS1 GPSM1 GRK2 GRN GRSF1 GRWD1 GSPT1 GSR GSTK1 GSTM3 GSTP1 GTF2H2 GTF2I GTF2IRD1 GTF3C2 GTPBP3 GTPBP4 GUSB GYS1 GZF1 H1-2 H2AC12 H2AZ1 H2BC11 H2BC12 H3C1 H3C15 H4C14 H6PD HACD3 HAGH HAT1 HAUS5 HAUS6 HBA1 HDAC1 HDAC2 HDAC3 HDAC4 HDAC6 HDHD5 HDLBP HEATR1 HELZ HELZ2 HEXB HINFP HINT1 HINT3 HIP1R HK1 HK2 HMCES HNRNPA1 HNRNPA2B1 HNRNPA3 HNRNPAB HNRNPC HNRNPD HNRNPF HNRNPH1 HNRNPH3 HNRNPK HNRNPL HNRNPLL HNRNPM HNRNPR HNRNPU HNRNPUL1 HOMEZ HPRT1 HPS3 HRNR HSD17B11 HSD17B12 HSF1 HSP90AA1 HSP90AB1 HSP90B1 HSPA4 HSPA5 HSPA8 HSPA9 HSPB1 HSPBP1 HSPD1 HSPH1 HUWE1 IARS1 IARS2 IDE IDH2 IFIT5 IFT25 IGF2BP2 IK IKZF2 ILF2 ILF3 ILK IMMP2L IMMT IMP4 IMPDH2 INF2 INO80B INPP5A INTS11 INTS13 IP6K1 IPO4 IPO7 IQGAP3 IRF2BP1 IRF2BP2 IRF2BPL IRS1 ITGB4 ITPRID2 IVD JADE3 JAGN1 JMJD1C JUP KANSL1 KARS1 KCTD1 KCTD15 KDELR1 KDM1A KDM3B KEAP1 KHSRP KIAA1958 KIF18A KIFBP KLF16 KLHDC2 KLHDC3 KLHL11 KLHL18 KMT2E KNOP1 KPNB1 KRT33A KRT6A KRT6C KRT77 KRT80 KRT81 KRT85 KRT86 KRT9 L3MBTL2 L3MBTL3 LACTB2 LANCL1 LANCL2 LARP1 LARS1 LARS2 LAS1L LBR LCLAT1 LDHA LGMN LIAT1 LIMD1 LIMK1 LMAN1 LMAN2 LMNA LMNB1 LMNB2 LOC102724023 LONP1 LOXL2 LPCAT3 LPP LPXN LRBA LRCH1 LRPPRC LSG1 LSS LTA4H LTF LUC7L2 LYZ MACROH2A1 MAD2L1 MAGOHB MAGT1 MALT1 MAP2 MAP3K20 MAP4K2 MAP4K3 MAP4K4 MAP4K5 MAPK6 MARF1 MAT2A MAT2B MATR3 MAVS MBD1 MBIP MBLAC2 MBOAT7 MBTD1 MCAT MCCC1 MCCC2 MCM2 MCM3 MCM4 MCM6 MCM7 MCMBP MDH1 MDH2 MDN1 ME1 MEAK7 MECP2 MED1 MED16 MED23 MEMO1 MEPCE METAP1 METAP1D METTL17 MGA MGST1 MGST3 MIB1 MIER3 MIPEP MKI67 MLEC MLLT10 MLPH MNT MNX1 MOGS MORC3 MOV10 MPDU1 MPHOSPH10 MRE11 MRGBP MRPL37 MRPL4 MRPS18B MRPS2 MRPS5 MSANTD4 MSH6 MSMO1 MSN MSTO1 MTCH2 MTCL1 MTF1 MTHFD1 MTMR3 MTMR6 MVK MYADM MYBBP1A MYDGF MYG1 MYH10 MYH9 MYO18A MYO1C MYOF NAA15 NAA25 NAA40 NAB1 NACC1 NADK2 NAE1 NAMPT NANS NARS1 NAT10 NBAS NBR1 NCAPG NCAPG2 NCAPH NCBP1 NCEH1 NCKAP1 NCLN NCOR2 NDC1 NDUFB3 NEDD8 NELFB NEMF NFATC1 NFATC3 NFIC NFIL3 NFIX NFKB1 NFKB2 NFKBIB NFRKB NFX1 NHERF2 NHP2 NIF3L1 NIFK NIPSNAP2 NIT1 NLE1 NLK NLN NME1 NMT1 NOB1 NOC2L NOC3L NOC4L NOL11 NOL6 NOL9 NOM1 NONO NOP2 NOP56 NOP58 NOTCH2 NPEPL1 NPEPPS NPLOC4 NPM1 NQO1 NQO2 NRBP1 NRDC NSD3 NSMAF NSRP1 NSUN2 NSUN5 NT5C2 NUCLEOLIN NUDT19 NUFIP2 NUMA1 NUP107 NUP133 NUP155 NUP160 NUP188 NUP205 NUP37 NUP43 NUP88 NUP93 NUP98 OAT ODR4 OGDH OGFOD1 OGT OPA1 OPLAH ORC5 OSBP OSBPL11 OSBPL2 OSBPL3 OSBPL9 OTUB1 OTUD4 OTX1 OXA1L P4HA1 P4HB PA2G4 PAF1 PAFAH1B1 PAFAH1B3 PAICS PAK1IP1 PALD1 PANK4 PARP1 PARP12 PBRM1 PBXIP1 PC PCBP1 PCID2 PCK2 PCMT1 PCNA PCYT2 PDCD11 PDE12 PDIA5 PDP1 PDPR PDS5B PDXK PEBP1 PELO PEPD PES1 PFAS PFKFB3 PFKL PFKM PFKP PFN1 PGAM1 PGAM5 PGD PGK1 PGM3 PHF10 PHF21A PHF3 PHF6 PHIP PHKA2 PHLDA1 PIAS1 PIAS2 PIK3R4 PIP PITHD1 PITPNA PITPNB PITRM1 PKM PKN1 PLAA PLCG1 PLD3 PLEC PLG PLK1 PLK2 PLOD1 PLOD3 PLPP1 PLPP2 PLRG1 PM20D2 PML PMPCA PMPCB PNP POC1A POC5 POFUT1 POGZ POLD1 POLDIP2 POLR1A POLR1B POLR1F POLR1G POLR3D POLR3E POLRMT PON2 POP1 POR PPA1 PPA2 PPAN PPAT PPIA PPIG PPIL4 PPIP5K2 PPM1B PPM1G PPP1CA PPP1CC PPP1R10 PPP1R8 PPP2CA PPP2R1A PPP4C PPP5C PPP6R3 PRDX1 PRDX3 PRDX4 PRDX6 PREB PREP PRICKLE3 PRIM2 PRKAA1 PRKCI PRKCSH PRKDC PRMT1 PRMT3 PRMT5 PRMT7 PRP4K PRPF19 PRPF38A PRPF4 PRPF40A PRPF8 PRPS1 PRPS2 PRSS1 PSAT1 PSMA1 PSMA4 PSMB5 PSMB6 PSMD1 PSMD12 PSMD13 PSMD14 PSMD2 PSMD3 PSMD5 PSMD6 PSMF1 PTAR1 PTBP1 PTBP3 PTDSS1 PTER PTGR1 PTMA PTPA PTPN1 PTPN11 PTPN2 PTPN23 PTPN3 PTRHD1 PUF60 PUM1 PUM3 PUSL1 PWP2 PXN PYGB PYGL QSER1 QTRT1 QTRT2 RAB10 RAB11FIP5 RAB1A RAB1B RAB2A RAB32 RAB3GAP1 RAB3GAP2 RAB8A RABEPK RAC1 RACK1 RAD21 RAE1 RAF1 RAI1 RAN RANBP1 RANBP10 RANBP2 RANBP9 RANGAP1 RAPGEF6 RARS1 RAVER1 RAVER2 RBBP4 RBBP7 RBM10 RBM12B RBM14 RBM15B RBM19 RBM25 RBM27 RBM33 RBM4 RBM7 RBM8A RBMX2 RCC1 RCC1L RCC2 RCN1 RCOR1 RDH11 RECQL RECQL4 REPIN1 RER1 RERE REST RFC3 RHBDD2 RHEB RHOG RHOT2 RICTOR RIOK2 RIPK2 RLF RLIG1 RNF111 RNF213 RNF31 RNFT2 RNH1 RNPEP RPL10 RPL10A RPL12 RPL13 RPL13A RPL15 RPL17 RPL18 RPL18A RPL19 RPL21 RPL22 RPL27A RPL3 RPL30 RPL36 RPL4 RPL5 RPL7 RPL7A RPL8 RPLP0 RPN1 RPN2 RPP40 RPRD2 RPS14 RPS15A RPS16 RPS23 RPS27 RPS27A RPS3 RPS3A RPS4X RPS6 RPS6KA3 RPS8 RPS9 RPTOR RPUSD2 RPUSD3 RPUSD4 RREB1 RRM1 RRM2 RRP12 RRP9 RSBN1 RSF1 RSL1D1 RTCB RTN4 RTTN RUFY1 RUVBL1 RUVBL2 S100A4 S100A6 S100A7 S100A8 S100A9 SACK1H SACM1L SAFB SAFB2 SAMHD1 SAMM50 SAP130 SAP18 SARNP SARS2 SART1 SCAMP3 SCCPDH SCD SCLY SCRIB SDF2 SDF2L1 SDHA SEC11A SEC13 SEC14L1 SEC16A SEC22B SEC23A SEC23IP SEC24B SEC31A SEC61A1 SEC63 SEH1L SEMA3A SENP1 SENP3 SENP5 SERBP1 SERPINA3 SERPINB12 SERPINB3 SERPINB4 SERPINB9 SERPINH1 SF1 SF3A2 SF3A3 SF3B1 SF3B2 SF3B3 SF3B4 SFPQ SFXN1 SGSH SHC1 SHMT1 SHMT2 SHOX2 SHROOM3 SIK3 SIN3A SIN3B SKIL SLC12A2 SLC16A1 SLC16A3 SLC1A5 SLC25A1 SLC25A11 SLC25A12 SLC25A13 SLC25A3 SLC25A5 SLC25A6 SLC29A1 SLC2A1 SLC30A1 SLC30A5 SLC30A7 SLC35B2 SLC38A2 SLC39A10 SLC39A14 SLC39A6 SLC39A7 SLC3A2 SLC4A2 SLC4A7 SLC5A3 SLC7A5 SLK SLU7 SMAD1 SMAD2 SMAD3 SMAD4 SMAD5 SMARCA1 SMARCA5 SMARCC1 SMARCC2 SMARCE1 SMC4 SMCHD1 SMG8 SMPD4 SMS SMU1 SMURF2 SND1 SNIP1 SNRNP200 SNUPN SNX8 SOCS6 SOD1 SON SOWAHC SP100 SP3 SPAG5 SPAG9 SPATS2L SPIN1 SPIN3 SPIN4 SPINDOC SPTAN1 SPTBN1 SQSTM1 SRBD1 SRM SRPK1 SRPK2 SRPRB SSR4 SSRP1 STAMBP STIM1 STIM2 STIP1 STK38L STRADA STRAP STRN STRN3 STRN4 STT3A STT3B STXBP1 SUCLG1 SUMO1 SUMO2 SUMO3 SUN1 SUPT16H SUPT3H SUPT7L SURF4 SUZ12 SVIL SYMPK SYNGR2 TAB2 TACO1 TADA1 TAF2 TAF4 TAF5 TALDO1 TAOK1 TAOK3 TARS1 TARS2 TASOR2 TATDN2 TBC1D15 TBCD TBL1XR1 TBL2 TBL3 TBPL1 TCF12 TCF25 TCF3 TCF7L2 TCOF1 TCP1 TDG TDP1 TECR TENT2 TENT4B TEP1 TFAP2A TFPT TFRC TGFB1I1 TGM2 TGM3 THNSL1 THOC1 THOC2 THOC5 THOP1 THRAP3 TIA1 TIMM44 TIMM50 TIPRL TJAP1 TJP1 TK2 TKT TLE1 TLE3 TLK1 TM9SF1 TM9SF2 TM9SF3 TM9SF4 TMED10 TMEM165 TMEM201 TMEM205 TMEM33 TMLHE TMPO TNKS TNPO1 TNPO3 TNS3 TOMM22 TONSL TOP1 TOP2A TOP2B TOPORS TOR1AIP2 TOR2A TOR4A TP53 TP53BP1 TPI1 TPP1 TPP2 TPT1 TRA2A TRAF6 TRAP1 TRAPPC10 TRAPPC8 TRIM24 TRIM25 TRIM27 TRIM28 TRIM33 TRIM38 TRIM41 TRIO TRIP12 TRIP13 TRIP6 TRMT1L TRMT61A TRRAP TSC1 TSC22D1 TSLIG3A TSN TSR1 TST TTC17 TTC38 TTLL12 TUBA1B TUBA1C TUBB TUBB2A TUBB2B TUBB4A TUBB4B TUBB6 TUBGCP5 TUBGCP6 TUFM TWF1 TWF2 TXNRD2 TYK2 TYMS TYW1 U2SURP UAP1 UBA1 UBA2 UBA3 UBA6 UBAP2 UBAP2L UBC UBE2E3 UBE2I UBE2M UBR2 UBR4 UNG UNK UQCR10 UQCRC1 UQCRC2 USP11 USP13 USP22 USP30 USP34 USP39 USP42 USP5 USP54 USP7 USP9X UTP14A UTP15 UTP18 UTP20 UTP25 UTP3 UTP4 UTP6 UXT VARS2 VCL VCP VCPIP1 VDAC1 VDAC2 VDAC3 VIM VPS11 VPS26A VPS29 VPS35 VPS39 WAC WAPL WARS1 WASF1 WASHC4 WDFY1 WDHD1 WDR1 WDR12 WDR18 WDR20 WDR24 WDR26 WDR3 WDR33 WDR36 WDR43 WDR46 WDR47 WDR48 WDR59 WDR6 WDR62 WDR7 WDR75 WDR76 WDR77 WDR81 WDTC1 WIZ WRNIP1 XAB2 XPNPEP1 XPNPEP3 XPO1 XPO7 XPOT XRCC5 XRCC6 XRN1 XRN2 YDJC YEATS2 YIF1A YKT6 YLPM1 YTHDC1 YWHAB YWHAE YWHAG YWHAH YWHAQ YWHAZ YY1 ZBTB1 ZBTB2 ZBTB20 ZBTB21 ZBTB25 ZBTB33 ZBTB35 ZBTB38 ZBTB4 ZBTB43 ZBTB44 ZBTB9 ZC3H14 ZC3HAV1 ZC3HAV1L ZC3HC1 ZEB1 ZFP3 ZFP90 ZFP91 ZFR ZFX ZFYVE1 ZKSCAN1 ZMPSTE24 ZMYM1 ZMYM2 ZMYM4 ZMYND11 ZMYND8 ZNF106 ZNF121 ZNF136 ZNF143 ZNF146 ZNF148 ZNF16 ZNF189 ZNF20 ZNF202 ZNF205 ZNF207 ZNF235 ZNF239 ZNF280C ZNF281 ZNF316 ZNF318 ZNF324 ZNF326 ZNF331 ZNF362 ZNF384 ZNF391 ZNF397 ZNF398 ZNF420 ZNF446 ZNF451 ZNF460 ZNF468 ZNF496 ZNF552 ZNF57 ZNF579 ZNF592 ZNF597 ZNF609 ZNF644 ZNF652 ZNF655 ZNF668 ZNF672 ZNF687 ZNF696 ZNF724 ZNF768 ZNF771 ZNF777 ZNF8 ZNF800 ZNF845 ZNHIT6 ZSCAN26 ZYG11B
Column: jciinsight-5-138117-s193.xlsx-Total_sumoylations-Unnamed_0
Caption: Supplemental Table 2

Paper: PMC7526551 (part 2 of 2)
